Paper: PMC11418173
Source: Rummagene, which extracts columns of genes from supplementary tables. Genes are given as human symbols even where the study used another organism, and not in the table's order.

Column: nihms-2022231.nxml-Table_2-Gene
Genes (7): APOA1, APOE, SCD, ABCG5, STX5, SIRT1, APOB
